Source: Rummagene, which extracts columns of genes from supplementary tables. Genes are given as human symbols even where the study used another organism, and not in the table's order.

Genes (443): ABCC8, ABHD17C, ACSL5, ADAM28, ADAM8, ADARB2, ADCYAP1R1, ADH1A, ADH1C, ADTRP, AGR2, AGR3, AHNAK2, AKAP7, AKR1B10, ALB, ALKAL2, AMBP, AMY1C, ANKRD22, ANLN, ANO1, ANPEP, ANXA10, ANXA8L1, AOX1, APOBEC1, APOBEC2, AQP1, AQP12A, AQP5, AQP8, AREG, ARL14, ARSL, ASPM, ATP2C2, ATP4A, B3GNT3, BATF, BCAS1, BEAN1, BEX1, BEX2, BIK, BIRC5, BNIP3, BTG2, BUB1, C19orf33, C1GALT1, C6, C7, CA4, CALB2, CAPG, CAPN8, CCL17, CCL18, CCL20, CCR7, CD36, CDCA5, CDCA7, CDCA8, CDH11, CDH3, CEACAM3, CEACAM5, CEACAM6, CEACAM7, CEL, CELA1, CELA2A, CELA2B, CELA3B, CELSR1, CEMIP, CENPK, CEP55, CFD, CFTR, CHGA, CHST6, CKS2, CLDN18, CLDN23, CLEC3B, CLIC3, CLPS, CLRN3, CLU, COL10A1, COL11A1, COL12A1, COL17A1, COL1A1, COL1A2, COL3A1, COL8A1, COL8A2, CORO2A, COXFA4L3, CPA1, CPA2, CPB1, CRH, CRIP1, CRYAB, CRYBA2, CST6, CTHRC1, CTNND2, CTRB1, CTRB2, CTRC, CTRL, CTSE, CTSV, CUZD1, CXCL12, CXCL14, CXCL5, CYP2C18, DAPL1, DAPP1, DEFA3, DHRS9, DKK1, DMBT1, DPEP1, DPT, DUSP26, EFNB1, EGLN3, ELAPOR1, EPHX2, EPS8L1, EPSTI1, ERO1B, ERP27, FA2H, FAM107A, FAM3D, FAP, FDCSP, FGFBP1, FGFR4, FGL1, FHL2, FLRT2, FN1, FNDC1, FUT3, FXYD2, FXYD3, GABRP, GALNT3, GALNT5, GAMT, GAS2, GATM, GC, GCG, GCNT3, GHRL, GJB2, GNMT, GP2, GPR87, GPRC5A, GPX2, GPX3, GRB14, GREM1, GSDMB, GSG1, GSTA1, GSTA2, GSTA3, GSTA5, GUCA1C, HBA1, HBA2, HBB, HBD, HK2, HMMR, HOMER2, HOXC9, HPGD, HPN, HS3ST1, IAPP, ID1, IFI27, IFI44L, IGF2BP3, IGFBP3, IGFL2, IL20RB, IL27, IL4I1, INHBA, INS, ISG15, ITGA11, ITGA2, ITGA3, ITGB6, ITIH4, ITLN2, JPT1, KCNE3, KCNJ16, KCNK1, KCNN4, KIRREL2, KLF5, KLK1, KLK10, KLK11, KLK7, KLK8, KRT16, KRT17, KRT19, KRT23, KRT6A, KRT6B, KRT6C, KRT7, LAD1, LAMA3, LAMB3, LAMC2, LAMP5, LCN2, LEMD1, LGALS2, LGALS3, LGALS4, LGALS7, LIPH, LMO3, LMO7, LY6D, LY75, LYVE1, LYZ, MAB21L4, MAD2L1, MAFA, MAL2, MALL, MAT1A, MATN3, MBOAT2, MET, MIA, MICAL2, MISP, MLPH, MMP1, MMP11, MMP12, MMP17, MMP7, MMP9, MOAP1, MST1R, MT1E, MT1F, MT1G, MT1M, MUC1, MUCL3, MX1, MXRA5, MYEOV, MYH7, MYOC, MYRIP, NCAPG, NECTIN4, NEURL1, NMU, NOX4, NOXO1, NPHS1, NPR3, NPTX2, NPY, NQO1, NR1I2, NTM, NUF2, OAS1, OASL, OCIAD2, OGDHL, OIP5, ONECUT1, P2RY2, PAH, PAIP2B, PCLAF, PCSK1, PCSK9, PDIA2, PDK4, PHACTR3, PHLDA2, PI16, PKP3, PLA2G10, PLA2G1B, PLAAT2, PLAC8, PLAT, PLAU, PLAUR, PLEK2, PLEKHN1, PLPP4, PNLIP, PNLIPRP1, PNLIPRP2, POSTN, PPARG, PPP1R1A, PRKCG, PRSS1, PRSS2, PRSS22, PRSS3, PRSS36, PSCA, PTF1A, PTK6, RAD51, RBP1, REG1A, REG1B, REG3A, REG3G, REG4, RFLNA, RGN, RHBDL2, RSAD2, S100A10, S100A14, S100A2, S100A6, S100P, SACK1D, SCEL, SCGB3A1, SCGN, SDCBP2, SDR16C5, SERPINA5, SERPINA6, SERPINB4, SERPINB5, SERPINI2, SFTA2, SKA3, SLC16A3, SLC16A5, SLC26A9, SLC2A1, SLC30A2, SLC39A5, SLC3A1, SLC43A1, SLC44A4, SLC45A3, SLC4A4, SLC6A14, SLPI, SNTG2, SPACA3, SPARC, SPINK5, SPON2, SQLE, SST, ST6GALNAC1, STYK1, SULF1, SULF2, SV2B, SYBU, SYCN, SYT14, TACSTD2, TBX15, TCN1, TEX11, TFF1, TFF2, THBS2, TK1, TMC5, TMC7, TMED6, TMEM154, TMEM45B, TMPRSS4, TNFAIP2, TNFAIP6, TNFRSF6B, TNS4, TPST2, TRIM15, TRPV6, TSGA13, TSPAN1, TSPAN8, TTR, TTYH1, UBE2C, UBE2T, UGT1A6, UGT1A8, UGT2B15, VCAN, VDR, VEGFD, VILL, VIP, VSIG1, VSIG2, WNT10A, WNT2, WNT5A, ZBED2, ZBTB16, ZG16, ZNF469, ZWINT
Column: 12885_2020_6533_MOESM1_ESM.xls-GSE71729-ID; 12885_2020_6533_MOESM1_ESM.xls-GSE71729-Gene_Symbol

Genes (40): AHNAK2, ANLN, ANO1, AOX1, ASPM, CAPG, CEACAM5, CEACAM6, COL10A1, CXCL5, DKK1, FXYD3, GABRP, GCNT3, GJB2, GPRC5A, GPX2, IFI27, ITGA2, ITGA3, KRT19, LAMA3, LAMB3, LAMC2, LCN2, MET, NQO1, OAS1, S100A14, S100P, SERPINB5, SLC2A1, SLC44A4, SLC6A14, SLPI, TCN1, TFF1, TMC5, TMPRSS4, TSPAN1
Column: 12885_2020_6533_MOESM3_ESM.xls-Protein_expression-Gene_symbol
Caption: HPA (https://www.proteinatlas.org). Links to antibody staining levels and images are submitted as Additional file **3**  Additional file 3: Table S2. Excel file with links to protein expression level from the CG and links to immunohistochemical images available in HPA

Genes (5): AHNAK2, KRT19, LAMB3, LAMC2, S100P
Column: 12885_2020_6533_MOESM3_ESM.xls-Image_Link-Protein

Paper: PMC6995241 (part 3 of 3)
